Paper: PMC6690881
Source: Rummagene, which extracts columns of genes from supplementary tables. Genes are given as human symbols even where the study used another organism, and not in the table's order.

Column: 41419_2019_Article_1860.nxml--Gene_name_of_accumulated_protein
Caption: effects of MLN4924, carfilzomib and bortezomib on the five human MM cell lines RPMI-8226, MM.**1**  MLN4924-induced accumulation of proteins observed by SILAC mass spectrometryINA6CCND3CCND2CDKN2ACDT1CTNNB1ETNK1FBXO28FEM1BFYTTD1HMOX1KLHL6LRRC58MCM10MORF4L1MORF4L2MRFAP1NUSAP1SHKBP1SRXN1TRCP4APTSPYL1
Genes (20): CDT1 CCND3 TSPYL1 KLHL6 CTNNB1 MCM10 CDKN2A ETNK1 HMOX1 SRXN1 NUSAP1 LRRC58 FYTTD1 SHKBP1 MRFAP1 MORF4L2 MORF4L1 FEM1B CCND2 FBXO28
